Source: Rummagene, which extracts columns of genes from supplementary tables. Genes are given as human symbols even where the study used another organism, and not in the table's order.

Genes (373): FLT3, NF2, GABARAPL1, TMBIM4, ACSL1, AKR1C3, KDM4A, FZD7, YAP1, SREBF2, CCDC6, MPC1, GABARAPL2, PARP3, FTMT, GOT1, SREBF1, PARP10, USP7, GCH1, PPARA, TGFB1, TXN, ASAH2, EGLN2, MTCH1, PEX12, ACSF2, ALOXE3, IFNA21, ECH1, ANO6, VDAC2, SLC7A11, MAPK9, RPTOR, NOX4, AMN, ATF3, KDM3B, MTF1, AEBP2, PPARG, GLRX5, DDR2, SOCS1, PARP1, IFNA6, DNAJB6, G6PD, VDR, USP35, CIRBP, KLF2, PIR, GDF15, CHMP6, POR, HIF1A, SLC40A1, LIFR, SCD, LIG3, HMGB1, NEDD4, IDH1, PARP6, PLA2G6, DLD, HSPB1, ULK1, LPCAT3, ABHD12, AKR1C1, NCOA4, MLST8, PPARD, ACSL3, TSC1, CDKN2A, ZEB1, PROK2, LONP1, PGRMC1, BRD2, YTHDC2, FADS2, TRIM26, SMPD1, MAP3K11, MLLT1, PHKG2, ADAMTS13, AHCY, SCP2, EGFR, MAPK14, LPIN1, AQP8, PRDX1, ELOVL5, ACO1, TYRO3, ABCC1, MAPK8, HDDC3, IFNG, SIRT3, TLR4, HILPDA, ACSL4, SLC39A14, CISD1, MFN2, IFNA13, EZH2, CAMKK2, BMAL1, RB1, ATF2, MAPK1, ADIPOQ, PARP15, ATP5MC3, QSOX1, KRAS, CD82, AR, PARP16, FABP4, ABCC5, KIF20A, VCP, SRC, SUV39H1, JUN, SAT1, NUPR1, CHAC1, DECR1, SLC16A1, IFNA2, CBS, PEDS1, LCE2C, PRKAA1, TNFAIP3, CREB5, BECN1, DPEP1, TFRC, LAMP2, PML, TP53, ULK2, MDM2, FTH1, RARRES2, CHMP1A, RBMS1, PARP12, ACOT1, PHF21A, MIB1, PAQR3, MAP3K14, IFNA10, CHMP5, IFNA14, NR4A1, MGST1, IFNA8, FTL, FXN, STK11, TMSB4Y, BEX1, KDM5A, WIPI2, GSK3B, HSPA5, BRD4, NOX1, CLTRN, ATF4, NT5DC2, PEX2, PIK3CA, SIRT2, GPAT4, NQO1, ATG13, WWTR1, MYB, CARS1, MAPK3, IFNA5, MTDH, MIOX, CPEB1, GRIA3, MUC1, LCN2, STING1, NDRG1, BACH1, ADAM23, COPZ1, NOX3, PARK7, CYP4F8, TRIM46, LYRM1, GLS2, NRAS, P4HB, PEBP1, ETV4, SELENOI, ELAVL1, SNX4, TIMP1, SRSF9, SLC11A2, BRPF1, PRDX6, NFS1, TFAP2A, GALNT14, CAV1, DAZAP1, PARP11, DPP4, ALDH3A2, ACVR1B, FANCD2, PRKAA2, PEX6, CFL1, SESN2, LGMN, TIMM9, MIB2, FH, OTUB1, BID, PDK4, AKR1C2, CISD2, PARP8, CS, EMC2, TFR2, CREB3, PARP2, AQP3, ATG4D, PTEN, NCOA3, DHODH, YY1AP1, DUOX2, IDO1, NOS2, INTS2, CDO1, PTPN6, MEF2C, FAR1, MTOR, SENP1, IFNA17, METTL14, SLC25A28, TAFAZZIN, GCLC, ARF6, RICTOR, CP, STAT3, NR5A2, PROM2, NFE2L2, ISCU, PIEZO1, ALOX15, MARCHF5, MICU1, GSTZ1, NEDD4L, MAPKAP1, SMAD7, IREB2, GJA1, COX4I2, GPX4, ATM, BRD7, ATG3, MDM4, CISD3, OSBPL9, CYB5R1, TFAM, PRKCA, FOXO4, WIPI1, CD44, NOX5, TGFBR1, AIFM2, CYBB, ATG16L1, HMOX1, ALOX12, SLC3A2, SNCA, DCAF7, CDH1, PEX3, PEX10, CDC25A, AQP5, PDSS2, FURIN, SIRT1, MMD, TMSB4X, IDH2, AGPAT3, SIRT6, SNX5, PGD, CGAS, FGF21, EGR1, CREB1, CTSB, FBXW7, PARP9, PANX1, KLHDC3, PARP14, CHP1, PTPN18, CDCA3, USP11, IL6, FADS1, HELLS, TOR2A, ENPP2, ALOX15B, ZFP36, RRM2, ATG5, RPL8, AKT1S1, HRAS, IFNA4, PARP4, TRIM21, HCAR1, IFNA7, BRD3, ALOX12B, AGPS, TBK1, NR1D2, SLC38A1, CA9, KEAP1, IL1B
Column: Table5.xlsx-442-unregulated_genes-symbol

Genes (373): MTOR, P4HB, ATG3, PARP3, COX4I2, TLR4, KLF2, GABARAPL1, ATF2, ACSF2, BMAL1, IFNA5, CDH1, PEX10, ALOX12B, EMC2, PEX3, CAV1, HDDC3, NCOA3, GCH1, GPX4, AEBP2, LAMP2, NR1D2, MLLT1, NOS2, MGST1, ABHD12, MAP3K11, IREB2, ELOVL5, OTUB1, ETV4, AQP8, EZH2, RRM2, AR, ALDH3A2, RBMS1, CDC25A, ACSL4, BID, MAPK9, TYRO3, CYB5R1, PTPN6, PEX6, MPC1, PEBP1, MIOX, ATM, ALOX15B, AKT1S1, GSTZ1, PARK7, ACSL1, ATP5MC3, VDR, CREB5, KEAP1, PARP15, GSK3B, ACOT1, STAT3, SAT1, SLC3A2, ARF6, TFAM, IFNA10, ACO1, FANCD2, ABCC1, LGMN, FZD7, G6PD, NOX4, EGLN2, MTF1, MUC1, METTL14, HSPB1, CYBB, ADAMTS13, ULK1, ATF3, FABP4, FURIN, DECR1, NFS1, DUOX2, ATF4, GJA1, PGD, LIG3, PARP6, SCD, SMAD7, AHCY, RICTOR, TNFAIP3, IL6, IFNA21, FH, LCN2, PIK3CA, IFNA14, TP53, TIMP1, ABCC5, BRD2, CLTRN, CFL1, FADS1, RARRES2, MYB, PPARG, CREB1, SLC11A2, NR4A1, BEX1, DPEP1, HILPDA, MDM2, AGPAT3, MAPK14, RB1, ATG16L1, PARP9, CS, BRD4, GCLC, TOR2A, PROK2, SCP2, GABARAPL2, SOCS1, IFNA17, GLS2, NRAS, ZFP36, YAP1, COPZ1, CISD3, NFE2L2, NCOA4, DCAF7, USP11, SLC39A14, ATG4D, PDK4, CA9, AKR1C2, GDF15, SIRT2, CHAC1, SLC16A1, TFR2, LIFR, PARP16, AGPS, PIR, PGRMC1, CGAS, BRD3, TFAP2A, DPP4, SNX5, QSOX1, MEF2C, MLST8, MAPK8, TXN, FTH1, NT5DC2, WWTR1, AKR1C3, PHF21A, AQP5, LYRM1, CHMP5, JUN, HMOX1, ADIPOQ, STK11, TRIM26, LPIN1, YTHDC2, ATG5, CTSB, SLC25A28, KIF20A, MDM4, CREB3, IFNA2, LONP1, ALOXE3, DLD, HMGB1, CBS, POR, DDR2, USP35, CHMP6, MAPK1, SREBF2, SRSF9, FLT3, YY1AP1, MAP3K14, PROM2, TMBIM4, HCAR1, WIPI2, TSC1, PRKCA, SRC, PIEZO1, AQP3, PARP10, CDCA3, TTBK2, DHODH, ANO6, ACVR1B, KDM5A, TRIM21, CP, IDO1, ELAVL1, PML, PARP14, MMD, SLC40A1, NEDD4L, CD44, FOXO4, PARP2, MTCH1, CAMKK2, NOX5, MFN2, HIF1A, VCP, INTS2, PTEN, IDH1, BRD7, TAFAZZIN, CDKN2A, CYP4F8, OSBPL9, GPAT4, PAQR3, PARP11, PEX2, EGR1, DAZAP1, SLC38A1, IFNA6, GOT1, IFNA8, SENP1, GLRX5, SMPD1, HRAS, PDSS2, ALOX12, MTDH, ZEB1, ACSL3, LCE2C, NEDD4, SREBF1, FADS2, MICU1, PPARD, BACH1, RPTOR, PARP1, SIRT1, MAPKAP1, FBXW7, IFNA4, NF2, CPEB1, KDM3B, HELLS, TMSB4Y, SESN2, PRKAA1, ADAM23, GALNT14, ATG13, FTMT, NQO1, CHP1, RPL8, KRAS, ALOX15, KLHDC3, SIRT6, AKR1C1, EGFR, TIMM9, ASAH2, FTL, PARP8, ECH1, PPARA, TMSB4X, MAPK3, LPCAT3, IFNA7, IDH2, PEDS1, PTPN18, IL1B, PLA2G6, SUV39H1, CISD2, BRPF1, SNX4, MIB2, NR5A2, STING1, PHKG2, NOX1, NUPR1, CARS1, PRDX1, CISD1, CCDC6, MARCHF5, PRDX6, DNAJB6, AIFM2, AMN, NDRG1, TGFBR1, TBK1, TGFB1, VDAC2, ENPP2, TRIM46, PARP12, USP7, FGF21, HSPA5, WIPI1, ULK2, CIRBP, SLC7A11, BECN1, MIB1, CDO1, GRIA3, PEX12, SNCA, NOX3, PANX1, IFNG, PARP4, CD82, FXN, KDM4A, PRKAA2, SIRT3, ISCU, IFNA13, FAR1, CHMP1A, TFRC
Column: Table5.xlsx-442-unregulated_genes-hgncid

Genes (372): NDRG1, FTH1, PARP10, METTL14, NEDD4L, PROK2, CHP1, PTPN6, PHF21A, CYP4F8, EGFR, CIRBP, CBS, SUV39H1, ADAM23, GLS2, PHKG2, IFNA4, PTPN18, SIRT6, RPTOR, GJA1, IFNA5, GABARAPL2, CYB5R1, ZEB1, SOCS1, STK11, BRD7, CTSB, LONP1, ACO1, BID, PARP3, PIR, RICTOR, MAPKAP1, FZD7, CAV1, AR, MUC1, SMAD7, CLTRN, ZFP36, PIEZO1, HDDC3, CHMP1A, CISD3, MAPK8, CHMP5, RRM2, GSK3B, IREB2, IDH2, WIPI2, GSTZ1, AGPS, SESN2, FGF21, CARS1, ALOX15B, NFS1, MAPK14, NOX3, HIF1A, PARP2, CREB5, KLHDC3, CS, MTOR, PROM2, HELLS, LYRM1, PARP14, MDM4, CREB1, MTCH1, KEAP1, CDKN2A, SREBF1, CD82, SNX5, PEDS1, PARP15, PARP6, FLT3, IDO1, NQO1, MMD, MEF2C, RARRES2, NOX4, ISCU, HMOX1, MIOX, TMSB4Y, SLC7A11, BEX1, MAPK1, MAP3K14, ACSL4, GCLC, PRDX1, SCD, WIPI1, MYB, RB1, PARP11, DECR1, SLC25A28, DHODH, USP11, NRAS, ABCC1, IFNA14, IFNA13, PARK7, STING1, SIRT3, DAZAP1, TMSB4X, AKR1C2, CDCA3, NUPR1, AMN, ATF3, SIRT2, ATG5, IFNA6, CD44, VDAC2, MARCHF5, FANCD2, PGRMC1, AQP8, ELOVL5, NOX1, TRIM26, USP35, SNCA, AEBP2, QSOX1, PARP8, NR4A1, BECN1, TFR2, MTDH, HMGB1, PAQR3, OSBPL9, DCAF7, NCOA4, PRKAA2, TFAP2A, KLF2, CHAC1, HSPA5, GOT1, PEX3, YY1AP1, FADS2, ATG13, SLC40A1, PRKCA, NCOA3, CDH1, FABP4, SLC38A1, TTBK2, TRIM46, PRDX6, IFNA8, HRAS, TYRO3, CREB3, LIFR, CHMP6, G6PD, LPCAT3, PPARG, NEDD4, ADIPOQ, FAR1, SLC11A2, ABHD12, TGFBR1, PEBP1, PARP9, PIK3CA, SRC, TLR4, ABCC5, CFL1, KDM4A, ATG3, IFNA7, FXN, ECH1, SLC16A1, CISD1, RPL8, BRD4, PANX1, ATM, DLD, RBMS1, TSC1, ACOT1, ALOX12, CDO1, AIFM2, SAT1, ACVR1B, IL6, FADS1, TIMP1, MAPK9, COX4I2, PEX10, CISD2, TNFAIP3, SENP1, IL1B, P4HB, LCE2C, FH, AGPAT3, AKR1C3, MAP3K11, LGMN, PLA2G6, ATG16L1, FBXW7, TFRC, IFNA21, PEX6, PEX2, LIG3, PPARA, ULK1, GDF15, MAPK3, SLC39A14, NR5A2, ARF6, ANO6, ALOXE3, PTEN, SNX4, TFAM, PGD, PARP4, EGLN2, CA9, MLLT1, FTMT, INTS2, LAMP2, POR, VDR, TXN, ACSL1, IFNA17, MICU1, ASAH2, STAT3, BRPF1, FTL, PEX12, BRD3, ACSL3, PDK4, BMAL1, AQP5, KRAS, AKT1S1, ALOX12B, DPP4, KDM5A, ADAMTS13, CDC25A, MFN2, TGFB1, MIB2, AKR1C1, CYBB, MIB1, CP, CAMKK2, HCAR1, YAP1, ETV4, DNAJB6, DPEP1, COPZ1, ALOX15, EMC2, SRSF9, NR1D2, VCP, NFE2L2, TOR2A, WWTR1, TRIM21, IFNA2, TMBIM4, SREBF2, PARP16, SLC3A2, SIRT1, ULK2, CPEB1, USP7, GPAT4, NF2, PPARD, HILPDA, GPX4, AHCY, MDM2, IDH1, NOS2, IFNA10, MPC1, ATP5MC3, DDR2, GALNT14, CGAS, FOXO4, ENPP2, HSPB1, ALDH3A2, SCP2, GLRX5, MGST1, ATG4D, BACH1, PML, ELAVL1, LCN2, CCDC6, KIF20A, ATF2, NT5DC2, BRD2, GRIA3, YTHDC2, KDM3B, TIMM9, GCH1, PDSS2, GABARAPL1, ACSF2, PRKAA1, TAFAZZIN, TBK1, AQP3, LPIN1, MTF1, PARP1, ATF4, EZH2, SMPD1, IFNG, FURIN, MLST8, PARP12, DUOX2, EGR1, OTUB1, TP53, JUN
Column: Table5.xlsx-442-unregulated_genes-ensgstable

Genes (38): TTPA, RELA, TERT, BCAT2, DUOX1, SIAH2, CDKN1A, TP63, GSTM1, PRR5, IFNA16, KDM5C, EPAS1, MAP1LC3A, IFNA1, TRIB2, PANX2, KMT2D, PLIN2, ALOX5, POM121L12, SQSTM1, SMG9, SLC1A5, MS4A15, BRDT, MT1G, TF, SOX2, PPP1R13L, FNDC5, CYGB, KDM6B, NR1D1, HSF1, BAP1, MYCN, ENO3
Column: Table5.xlsx-38-Up-genes-symbol; Table5.xlsx-38-Up-genes-hgncid; Table5.xlsx-38-Up-genes-ensgstable

Paper: PMC11757248
